Paper: PMC8810644
Gene lists read by software from the paper's tables and supplementary files (Rummagene). Names were converted to human gene symbols, whatever the organism studied; row order is not kept.

Column: Table2.XLSX-edgesList_miic_summary-Table_S2_Causal_Inference_Network_Edges_Lists
Caption: Click here for additional data file
Genes (25): ATG5 CAV1 CDH1 CDH2 CEBPA ESRRA FOXA2 GATA3 GPX4 HIF1A HOXB5 ISCU KEAP1 KLF9 NFKB1 PRKAA1 PRKAA2 SCD SCP2 SNAI1 STAT1 TCF4 TWIST1 VEGFA VIM

Column: Table2.XLSX-edgesList_miic_summary-Unnamed_1
Caption: Click here for additional data file
Genes (25): CAV1 CDH1 CDH2 CEBPA ESRRA FOXA2 GATA3 GPX4 HIF1A HOXB5 ISCU KEAP1 KLF9 NFKB1 PRKAA1 PRKAA2 SCD SCP2 SNAI1 STAT1 TCF4 TWIST1 VEGFA VIM ZEB1

Column: Table1.XLSX-Sheet1-Unnamed_1
Caption: Click here for additional data file
Genes (18): ATG5 CAV1 CDH1 CDH2 GPX4 HIF1A ISCU KEAP1 PRKAA1 PRKAA2 SCD SCP2 SLC38A1 SNAI1 TWIST1 VEGFA VIM ZEB1

Column: Table1.XLSX-Sheet1-Unnamed_3
Caption: Click here for additional data file
Genes (12): ATG5 CAV1 GPX4 HIF1A ISCU KEAP1 PRKAA1 PRKAA2 SCD SCP2 SLC38A1 VEGFA

Column: Table3.XLSX-Table_S3-Table_S3_DEGs_between_double-high_group_and_others
Caption: Click here for additional data file
Genes (138): AGR2 AKR1C2 AKR1C3 AQP5 AREG ARGLU1 ASAH1 ASS1 ATP5F1C AURKAIP1 BASP1 BEX3 BNIP3L BRI3 C12orf75 C1orf122 C1orf56 CALM1 CAMK2N1 CAPS CCT6A CDA CEACAM5 CEACAM6 CHCHD2 CHI3L1 CLU COL1A1 COXFA4L3 CP CST3 CST6 DEFB1 DUSP4 EGFR EGR1 EIF3E EREG FAM177A1 FGB FN1 FOSB GADD45A GDI2 GOLT1A H1-2 H4C3 HBA2 HBB HILPDA HLA-A HLA-B HLA-C HMGB3 HNRNPH1 HP HPGD HSPA1A HSPA6 HSPB1 IER3 IFITM2 IGF2 IGFBP3 IGFBP5 ISG15 ITGA3 ITGB4 KLF6 KRT10 KRT18 KRT19 KRT6A LGALS3 LIMCH1 LPCAT1 MMP7 MT-CO2 MTUS1 MUC5B MZT2B N4BP2L2 NDRG1 NDUFB9 NENF NET1 NFKBIA NQO1 NUPR1 NUPR2 PCM1 PCSK1N PIP PLCG2 PLP2 POLR2J3 PPIB PPP1R14B PRSS23 RBM17 RNASE1 RPS29 S100A14 S100A16 S100A2 S100A4 S100A6 S100A9 SAA1 SARAF SCGB3A1 SCGB3A2 SCP2 SEC61G SELENBP1 SERPINA1 SFTPC SIVA1 SLC25A37 SLC25A5 SLIRP SLPI SOD3 SOX4 SSR4 TCIM TCN1 TFF3 TIMP3 TMEM176A TMEM176B TPPP3 UBE2S UGDH VIM VSTM2L WARS1 WSB1
